Paper: PMC11221097 (part 1 of 2)
Gene lists read by software from the paper's tables and supplementary files (Rummagene). Names were converted to human gene symbols, whatever the organism studied; row order is not kept.

Column: 12967_2024_5415_MOESM1_ESM.xlsx-Supplementary_Table_1-Unnamed_1
Genes (568): PRKCA TICAM1 VNN1 GCLM GNAI3 USP28 EDA2R PEA15 TIMP3 TIMM50 PCGF2 FAIM2 POU4F2 INS MAGEA3 CXCL12 PTPN1 STRADB TYROBP MIF SNAI1 TGFB2 SERINC3 WDR35 PDK1 S100A9 DEPTOR CASP9 SELENOK CD3E XBP1 EPO SGMS1 ERP29 DYRK2 HIPK1 TMEM117 LTBR BCL2 ATP2A1 SCN2A PPP1CA CASP4 DAPK3 PINK1 CASP12 QARS1 HTT SORT1 MAPK8 CUL2 RB1CC1 BCL2L2 UACA DEDD2 PMAIP1 BCL2L14 CHEK2 PPP3CC FGG GATA1 SNAI2 PRKRA DELE1 PAK2 TPT1 RAF1 NOL3 ANXA6 PML FGF10 EYA4 TP63 HMOX1 JMY MAP3K5 URI1 CD74 TNFSF12 TLR4 NOX1 TRADD CX3CL1 STYXL1 WNT4 SCG2 FGFR1 YBX3 CASP8 NANOS3 MSH2 CRIP1 CIB1 JUN MUL1 ERN2 RELA RNF34 MCL1 HIP1R DDIT4 LY96 TNF E2F2 PTPRC HERPUD1 GGCT STK11 RTL10 TNFRSF10C RHOT1 DDIAS BCL2L1 PSME3 ABL1 BCL2L12 TNFRSF1A GSTP1 WWOX PPARD AVP BOK BRCA1 TLR3 TNFRSF10A FAS FNIP2 FGFR3 COA8 GDNF USP47 PPP1R13B COL2A1 P2RX7 PDIA3 MSX1 NR4A2 LGALS3 RFFL PRODH TMEM102 ZNF385A ADORA1 GFRAL STK24 RPS3 TRAF7 MYBBP1A PPP3R1 CSF2 IFI6 SIAH2 MAPK8IP2 NHERF1 CX3CR1 PDK2 UBB SLC35F6 SFRP2 IL2 IFNG MAEL MOAP1 ICAM1 STK4 CD5 ING2 CTSC TERT UNC5B NFATC4 IL1A BAG5 ERBB3 NDUFA13 FAF1 IGF1 RIPK1 PTH TRAF1 CASP3 APAF1 DIDO1 HIPK2 GRINA CYP1B1 ARRB2 SFRP1 PDCD10 ERN1 SRPX UBE2K PTEN MLLT11 HSPA1A PPIF PTPMT1 POU4F1 CREB3 PAK5 P4HB TRIAP1 ARHGEF2 BCLAF1 FIGNL1 ARMC10 MAP2K5 DDIT3 UBQLN1 TGFBR1 FGA ATP2A3 FHIT CASP10 YWHAH PLSCR3 RTKN2 HINT1 BID CTTN OPA1 LRRK2 BECN1 BBC3 ITGA6 RRP8 PDCD5 IL33 NGF PARK7 TRIM32 MUC1 MAPK8IP1 PYCARD RNF186 HDAC1 P2RX4 TNFSF10 SIRT1 MADD RPL26 BMF EYA1 ITGAM RIPK3 PTTG1IP KITLG ZSWIM2 DPF2 RPS6KB1 NLE1 ATP5IF1 INCA1 HRAS GNAI2 E2F1 IL6R FBXW7 SP100 HTRA2 SCRT2 DAXX INHBA BCL2L11 EYA3 CSNK2A1 TMEM161A PLEKHF1 POLB PELI3 SGPL1 CUL5 NOC2L NFE2L2 FASLG DAPL1 ACAA2 IFI27L1 INHBB ITM2C DAP DDX47 AEN SFN SNW1 PSEN1 HMGB2 PAWR BAD RHOT2 KDM1A BAG3 GPER1 GHITM MNT SHH MMP9 STK25 NCK1 STX4 NOG TRIM39 TMBIM6 HIF1A TAF9B SSTR3 BAK1 AGT BDNF HGF TNFRSF25 PHIP GSK3B NDUFS3 RNF183 BCL2L10 ITPRIP KRT8 IL20RA CAAP1 ZC3HC1 YWHAQ TRAF2 ITGAV NCK2 TNFRSF10B LGALS12 BMP5 FZD9 UBE4B TMC8 RACK1 NMT1 NACC2 BAX CD14 CFLAR CD24 GSKIP PARP2 CTNNA1 SHISA5 IL19 ITPR1 FYN CCK ATF3 TNFRSF1B BDKRB2 SLC25A5 MLH1 SH3RF1 SOD2 AKT1 BRCA2 GABARAP MDM2 HYAL2 PDX1 ERO1A ATF4 HYOU1 ACVR1B TM2D1 SERPINE1 NKX3-1 TMBIM1 IL1B DAPK1 CASP2 ATM DDX3X GATA4 IL12A FADD KRT18 SKIL BCAP31 TP73 TCF7L2 TRIB3 SGPP1 MAZ PTGIS TRAP1 CD38 DDX5 NME5 FEM1B AATF DNM1L NGFR BLOC1S2 CAV1 AIFM1 PIK3R1 AR CUL1 YWHAZ SIAH1 IFI27 TGFB1 CUL4A ING5 GSDME CUL3 SFPQ CEBPB CSNK2A2 BCL3 MAPK9 CD44 ACKR3 EIF2AK3 YWHAE G0S2 MELK CREB3L1 DIABLO EYA2 TP53 ERCC6 NBN SST RPL11 PARP1 DBH FIS1 CDKN1A TXNDC12 SIVA1 TMEM109 PPP1R15A FBH1 ACVR1 TP53BP2 DNAJA1 CRADD CASP5 HNRNPK PDCD6 SELENOS PIDD1 PF4 HSPA1B FAIM BCL2A1 UMOD BTK TAF9 IL4 FXN CTH PTPN2 CD70 ZNF205 SRC TOPORS IFI27L2 PIAS4 THBS1 RPS27L AGTR2 ZDHHC3 MKNK2 BIK DAPK2 CDIP1 BNIP3L DNAJC10 TFDP2 PPIA CASP1 PRDX2 RBCK1 DAB2IP LCK TNFRSF12A IL7 SEPTIN4 GPX1 RNF41 YWHAG GSK3A SOD1 PHLDA3 IVNS1ABP S100A8 MPV17L PLAUR BIRC6 NONO CHAC1 IFI16 PSMD10 TNFAIP3 HIC1 PRELID1 IKBKE PERP PPP2R1B MARCHF7 ZMYND11 PRKN TFDP1 EPHA2 RPS7 SYVN1 ARL6IP5 PRKCD PLAGL2 GZMB HSPB1 ZNF622 BMP4 CIDEB IFNB1 CASP8AP2 CD27 FAM162A EP300 CHCHD10 MFF TFPT FSTL1 DCC BMPR1B DAP3 ENO1 JAK2 TPD52L1 SMAD3 ASAH2 TMEM14A STK3 PDPK1 APPL1 PPM1F CCAR2 PIH1D1 PRKDC CD28 RB1 FASTK RET NOS3 CDKN2D ELL3 CLU BNIP3 ZNF385B YAP1 SENP1 DEDD TICAM2 BCL10 MAPK7 CYLD BRSK2 NUPR1 VDAC2 CRH FGB YWHAB HRK MSH6 HIP1 BAG6

Column: 12967_2024_5415_MOESM1_ESM.xlsx-Supplementary_Table_1-Unnamed_2
Genes (51): TP63 BAX IRF1 IL1B PRKACA PJVK NLRC4 CHMP4C CHMP2B SCAF11 GZMB NOD1 NLRP7 NOD2 CHMP6 GSDMC CHMP4B TIRAP NLRP1 IL18 TNF CASP4 CASP1 PLCG1 ELANE TP53 GSDME CHMP4A BAK1 GSDMA IL6 GPX4 GSDMD PYCARD AIM2 CYCS NLRP6 HMGB1 GSDMB IL1A NLRP3 CASP3 CASP8 IRF2 CHMP3 CHMP7 NLRP2 CHMP2A CASP5 CASP9 CASP6

Column: 12967_2024_5415_MOESM1_ESM.xlsx-Supplementary_Table_1-Unnamed_3
Genes (87): STEAP3 ACSL4 ACSL3 AKR1C3 CS G6PD AKR1C1 DPP4 MAP1LC3C ACSL5 TFRC HSBP1 ATG7 ALOX12 SLC7A11 GOT1 CBS TP53 CP PCBP1 ZEB1 SLC11A2 GPX4 ATP5MC3 TF PGD ABCC1 NOX1 ATG5 NCOA4 CRYAB PROM2 NFS1 BACH1 MT1G FDFT1 LPCAT3 SLC39A8 ACO1 GCLC HMOX1 SAT1 AKR1C2 EMC2 SLC1A5 ACACA NQO1 CISD1 FTH1 ACSL6 ALOX5 SLC39A14 NFE2L2 CYBB CARS1 SQLE RPL8 SLC3A2 PCBP2 AIFM2 GSS SAT2 SLC40A1 FANCD2 ALOX15 MAP1LC3B VDAC2 FTL PTGS2 FADS2 CHAC1 PRNP ACSF2 IREB2 GCLM ACSL1 HMGCR PHKG2 MAP1LC3A FTMT KEAP1 CD44 HSPB1 VDAC3 PEBP1 GLS2 OTUB1

Column: 12967_2024_5415_MOESM1_ESM.xlsx-Supplementary_Table_1-Unnamed_4
Genes (365): POLDIP2 WDR81 FEZ1 NUPR1 ATM ATG14 VPS13C CHMP4A TP53INP1 WASHC1 FBXW7 MAPK3 HERC1 PIP4K2B ULK1 ERCC4 IKBKG ATP6V1C2 HMOX1 RALB MTDH PIM2 FEZ2 MAPT GSK3B MT3 PTPN22 RUFY4 FOXK2 PRKAG2 TRIM68 LAMP1 LGALS8 PLK3 UBQLN4 TMEM150B ATP6V1B1 HGF ATP6V1C1 TBC1D25 TOMM7 BAD IL10RA NLRP6 LRSAM1 STING1 ITPR1 EP300 MID2 ATP6V0C ATP6V1E1 VPS26A LAMP3 PRKN WIPI2 NRBP2 ADRB2 PIK3C3 RMC1 ZKSCAN3 CPTP BOK ATP6V1H RRAGB PRKAG3 SNX32 WDFY3 SREBF1 SNX6 NOD2 CTSA LAMTOR1 RIPK2 CLN3 TRIM65 FOXO3 ACER2 TP53INP2 DRAM1 SNX5 TAB3 CAMKK2 ZC3H12A FOXO1 ELAPOR1 ATP6V0B SREBF2 EIF2AK4 MCL1 LARP1 TLK2 KDR CDK5R1 HIF1A LRRK2 EEF1A1 ABL1 TICAM1 RUBCN SYNPO2 MAP1LC3B ZMPSTE24 HDAC6 PRKAA2 MFSD8 CLEC16A SMG1 DDIT3 WDR24 RRAGC PLEKHF1 MET TRIM22 SIRT1 TRIM27 RNF5 DNM1L EIF4G2 TEX264 SIRT2 MTMR3 DAPL1 ATP6V0D1 SESN3 TREM2 TBC1D14 FBXO7 ATP6V1A ATG7 LAMTOR3 HUWE1 LEP PIK3CA TPCN1 SH3GLB1 DAPK2 ADRA1A IRGM LAMTOR5 PYCARD GPR137B LAMTOR4 UBQLN2 MTMR8 SCFD1 IL10 SH3BP4 ERN1 MTCL1 BCL2L11 EXOC8 NPC1 GSK3A STBD1 TBK1 ATP6V0E2 SVIP FLCN TPCN2 ATP6V0A2 ATG101 KLHL3 MAP1LC3C HSPB8 PARK7 LACRT FBXL2 DAPK1 CASP1 EXOC7 ATG13 BNIP3 GPSM1 ABL2 EXOC4 MAP3K7 RETREG1 RRAGA DEPP1 WDR6 ATP6V0A1 TMEM39A EEF1A2 PRKAA1 TSC2 HSPB1 CDK5 HTT RETREG3 LEPR MAPK15 PLK2 TRIM38 CHMP4B VDAC1 GNAI3 PRKAB1 ATG2B DCN SPTLC2 PSAP PRKAG1 NOD1 USP30 MTMR9 DAP MTOR HSP90AA1 TMEM150A SNCA SQSTM1 SCOC CDC37 OSBPL7 SLC38A9 GPR137 C9orf72 RASIP1 SMCR8 CLU HTR2B HSPA8 UFM1 HTRA2 RRAGD MTMR4 RAB39B KAT8 NCOA4 ATP6V0E1 HAX1 PIK3C2A TAB2 PRKD1 OPTN CAPN1 WDR41 NPRL2 UFL1 TRIM5 RAB7A MTCL2 MTM1 CISD2 MTCL3 LAMTOR2 TMEM59 TIGAR RPTOR MLST8 PHF23 UBQLN1 UVRAG IFI16 PJVK GATA4 RHEB IL4 RAB3GAP2 MAP1LC3A ATP13A2 PRKACA AUP1 GFAP ATP6V1B2 GBA1 TSC1 FYCO1 PINK1 RAB8A DAPK3 RAB3GAP1 RNF152 BMF FZD5 TMEM150C TMEM39B ATG2A HMGB1 BAG3 RNF41 IFNG QSOX1 UFC1 ATP6V1G1 MAPK8 TRIM6 SESN2 CAPNS1 VPS35 TRIB3 KAT5 PIK3R2 ATF6 DDRGK1 BECN1 TSPO USP13 CTTN CSNK2A2 TFEB ATP6V1G2 MEFV KLHL22 SESN1 ATP6V1E2 SPTLC1 DHRSX PHB2 PIK3CB KEAP1 TRIM8 PAFAH1B2 AMBRA1 ORMDL3 TRIM14 GAPDH FTH1 STUB1 ATP6V1D SEC22B BCL2 MFN2 FTL ROCK1 EXOC1 KIF25 SUPT5H VPS26B USP33 TRIML2 BNIP3L LAMP2 USP36 RB1CC1 ATG5 UCHL1 SNRNP70 TRIML1 TRIM21 FOXK1 NEDD4 PIP4K2C TP53 USP10 WAC TRIM34 EIF4G1 DEPDC5 CALCOCO2 GOLGA2 UBA5 TRIM13 STAT3 STK11 DRAM2 PRKAB2 VPS13D PIP4K2A KDM4A AKT1 EPM2A LZTS1 ATP6V0D2 CASP3

Column: 12967_2024_5415_MOESM1_ESM.xlsx-Supplementary_Table_1-Unnamed_5
Genes (94): BCL2 SPATA2 IFNGR2 IFNGR1 FAF1 PLA2G4A VDAC2 STAT5B TNF CYLD VPS4A AIFM1 PGAM5 RIPK1 FAS TNFRSF10A IL1A GLUD2 TLR3 TYK2 VDAC3 SMPD1 CHMP5 HSP90AA1 STAT3 TNFSF10 FTL CHMP1A TRPM7 IRF9 CHMP4B CAPN2 JAK1 SQSTM1 TLR4 PPIA VDAC1 IL1B IFNAR2 TICAM1 STAT4 TNFAIP3 STAT2 PARP1 XIAP ALOX15 CHMP6 CYBB DNM1L FTH1 NLRP3 IL33 IFNG TRAF5 BID STAT5A ZBP1 HMGB1 STAT6 RBCK1 IFNB1 TRAF2 PPID MAPK8 CHMP7 BAX CHMP2A CHMP4A SHARPIN JAK3 CASP1 TNFRSF10B USP21 BIRC3 CASP8 CHMP2B FASLG JAK2 IFNAR1 CAMK2B PYCARD GLUD1 MLKL TRADD FADD BIRC2 CFLAR RNF31 EIF2AK2 TNFRSF1A CHMP4C RIPK3 CAPN1 STAT1

Column: 12967_2024_5415_MOESM1_ESM.xlsx-Supplementary_Table_1-Unnamed_6
Genes (19): NLRP3 FDX1 SLC31A1 ATP7B CDKN2A LIPT1 MTF1 ATP7A DBT LIAS DLST NFE2L2 LIPT2 PDHA1 GLS GCSH DLAT PDHB DLD

Column: 12967_2024_5415_MOESM1_ESM.xlsx-Supplementary_Table_1-Unnamed_7
Genes (6): ADPRS MIF AIFM1 HSPA1A OGG1 RNF146

Column: 12967_2024_5415_MOESM1_ESM.xlsx-Supplementary_Table_1-Unnamed_8
Genes (33): TP53 CDH1 AR CXCL8 CDC42 MYH14 CTTN PIKFYVE CYBB PCK2 AURKA MCOLN1 TNFSF10 GZMB UVRAG KIF2C RNF146 MTOR MAP1LC3A ATG5 EZR FOXO1 LPAR2 RUBCN ROCK1 PTK2 RHOA ATG7 MRTFA BECN1 CTNNA1 DIAPH1 MTUS2

Column: 12967_2024_5415_MOESM1_ESM.xlsx-Supplementary_Table_1-Unnamed_9
Genes (27): PRTN3 NOX1 MPO CTSG GSDMD MMP9 NOX3 HMGB1 MYD88 PRKCB MMP1 PADI4 ELANE CAMP CXCL1 MIA PRKCA CXCL8 CDK6 SLC8A1 PLA2G7 CSF3 NOX4 AGER PRKCZ TGFB1 TLR2

Column: 12967_2024_5415_MOESM1_ESM.xlsx-Supplementary_Table_1-Unnamed_10
Genes (219): HGSNAT GNS CD164 RAB34 HGS GLB1 PLA2G3 PPT2 GALNS CTSH GGA2 SNX4 PSAPL1 CTSE HEXB IL4R DEF8 ADGRE2 AP3S2 NPC2 RAB7A ATP6V0B BLK NAPSA HMOX1 GATA2 MFSD8 SLC17A5 PLA2G15 SCARB2 S100A13 IGF2R NEU1 AP1M1 ACP5 TMEM106B CLTCL1 HYAL1 CD300A SYK PIP4P1 MANBA VPS33A MAN2B1 AP4S1 IDUA AP1S3 ARSB SGSH CTSA VPS4A AP1G1 LGMN CTSW AP3D1 SORT1 TPP1 ATP6V0C NDEL1 NPC1 GGA3 HDAC6 IL13RA2 FES ATP6V1H CHGA FGR TCIRG1 SORL1 ATP6V0A1 AP1B1 CLTA LAT ABCA2 GM2A LAT2 NR4A3 NAGPA GUSB KIF1B DNASE2 PIK3CD PIP4K2A KIT CPLX2 SUMF1 GAB2 LYN CLTB LAMTOR1 NCOA4 VAMP7 ZFYVE16 ATP10B CBL FOXF1 PTGDR MRGPRX2 CD84 VAMP8 ARF1 SLC11A2 SYTL4 PTGDS MCOLN1 NAGA UNC13D PIP4K2B ACP2 CTSZ ENTPD4 IDS GALC MAP1LC3A RAB3A PLEKHM1 AP3B1 ARSA CTSV LAPTM4A BLOC1S2 LGALS9 RAC2 VPS33B ATP6V0A2 CLNK AP1S2 CTSC FTH1 CTSB BLOC1S1 SPAG9 SMPD1 BTK CTSD SNX16 LAMP2 PIK3CG TSLIG3A ARSG KXD1 FER SLC11A1 ATP6AP1 NEDD4 ATP6V0D2 SNAPIN FERRY3 CTNS CD63 FUCA1 SQSTM1 ASAH1 CTSS AP4B1 PDPK1 MILR1 ABCB9 CTSL ATP6V0D1 M6PR FTL MYH9 FLCN PSAP ATP6V0A4 CLU ATP13A2 BORCS6 AP3M1 GNPTAB CLN3 SPHK2 CLN5 AP3S1 MAP6 AP1S1 HEXA DNASE2B MT3 LIPA GBA1 CD68 GNPTG CTSK LAPTM4B AP4E1 CTSO HPS6 LAMP1 AGA PLEKHM2 CTSG LAPTM5 PIK3C3 IL4 STXBP1 TFEB AP4M1 GCC2 BORCS5 LAMP3 AP3B2 ARL8B LRRK2 NAGLU CLTC AP3M2 STXBP2 PPT1 GAA GLA RUBCNL GGA1 AP1M2 CTSF HSPA8 SNAP23 IL13

Column: 12967_2024_5415_MOESM1_ESM.xlsx-Supplementary_Table_1-Unnamed_11
Genes (6): CHUK IKBKG IKBKB RELA NFKB1 CA9

Column: 12967_2024_5415_MOESM1_ESM.xlsx-Supplementary_Table_1-Unnamed_13
Genes (34): CALR CASP8 P2RX7 IL10 BAX NT5E TNF CXCR3 LY96 IL1R1 EIF2AK3 IFNG IL17RA TLR4 CASP1 PIK3CA IFNGR1 PRF1 IFNB1 CD8A NLRP3 PDIA3 FOXP3 CD4 IL1B IL6 ATG5 IFNA1 HSP90AA1 CD8B MYD88 HMGB1 ENTPD1 IL17A

Column: 12967_2024_5415_MOESM1_ESM.xlsx-Supplementary_Table_1-Unnamed_14
Genes (321): BIRC5 LATS1 CASP6 PTPN1 LAMC2 RHOA CASP10 LGALS3 MAVS SOD2 IL1RAP PTK2 CEACAM6 PPARG YAP1 BMP6 SATB1 BID BCL2L1 PPP2R5A SP1 SFN ILK MEGF11 MET EDA2R PRKACA LTB4R2 CCDC178 DOCK1 PTRH2 FASN AKT2 PRKCA HIF1A TNFRSF1A INHBB LTF MTA1 BNIP3 KRAS LAMA3 ADCY10 BAK1 GDF2 ETV4 SEMA7A EIF2AK3 ABL1 BCAR1 UBE2C BAD RHOB ITGA8 SIRPA EEF1A1 NOTCH1 ELANE BRAF LPAR1 BIRC3 ROCK1 PPP2R2D CCN1 PTPN11 KLF12 CXCR4 MMP9 CDH2 EPHA2 CD63 PDGFB BAG1 LRP1 MYO5A PIK3CB PDK4 DAPK2 PAK1 CDH3 PDCD4 HAVCR2 RHOG CDKN1A ITGA3 TUBB3 CCN6 PRKCI RPS6KB1 PPP2R1A SIK1 E2F1 THBS1 RAC1 HRAS CD24 MGAT5 SESN2 IGF1 CAV1 TCF7L2 FN1 CTTN PIK3R3 CEACAM1 PLAT BAX ITGA6 PTGS2 KDR MYBBP1A PTK2B CHEK2 SMAD4 TP53 SNAI2 TGFB1 CSNK2A1 HSP90B1 MDM2 ITGA2 ITGA4 PLK1 TSG101 PTK6 IGF1R TNFSF10 PPP2R2A MAP2K1 CBL ABHD4 SIRT3 SLC2A1 BMF PAK4 ARHGEF7 SIRT1 NTF3 EGF CD151 CEACAM3 ITGB4 S100A4 CDKN3 MMP2 ATF4 MAPK8 TLE5 DAPK1 KDM3A HRC VPS37A DAP3 BRCA2 NFE2L2 ITGAV TRIM31 MTDH PIK3R2 MAPK11 ANGPTL2 ZNF304 NQO1 CDH1 MAPK1 CDCP1 PPP1R13B MYC RB1 HK2 CALR ZEB1 APOBEC3G BDNF ABHD2 EEF2K BCL2L11 SERPINA1 CDKN2A RIPK1 OLFM3 TIMP1 FADD PLG LMO3 XIAP SESN1 PRP4K CRYAB PIK3R1 HMOX1 CCR7 CYCS CD44 TPM1 RELA BST2 NTRK1 TWIST1 ANGPTL4 FGF2 PRKCQ RANBP9 CASP9 ITGA5 TNFRSF10B CLU CASP8 YWHAZ EDIL3 SKP2 PIK3CA CEMIP KL STK11 NTRK2 RBL2 EPHB6 ITGB1 MAPK3 CSPG4 CCAR2 CPEB2 MUC1 BCL2 PRDX4 CXCL12 TNFRSF12A ELK1 MTOR PAK3 MNX1 CDK11A ZEB2 PIN1 CDKN1B PDGFRB AR ITPRIP SDCBP SESN3 SRC ANKRD13C NOTCH3 TLE1 RAF1 PLAUR ANXA5 CTNND1 GLO1 FASLG HGF BSG SIK2 TRAF2 AKT3 CCND1 PHLDA2 PARP1 ITGB3 STAT3 EZH2 GLUD1 MSLN HTRA1 IL6 IFI27 VEGFA PAK2 BCL2L15 TLN1 HMGA1 BNIP3L IQGAP1 TLR3 CFLAR CTNNB1 MYH9 PBK LAMB3 PTHLH ERBB2 PYCARD VTN MMP11 PTEN COL13A1 AFP CDK11B CPT1A SHC1 ZBTB7A MMP13 NAT1 EGFR IL17A HMCN1 BRMS1 CLDN1 CXCL8 CD36 CEACAM5 GLI2 COL4A2 ZNF32 PLAU MCL1 SPIB RAD9A CEBPB NOX4 PPP2CA CASP3 AKT1 PIK3CG FAS GRHL2 NRAS CCN2 SPINK1 LGALS1

Column: 12967_2024_5415_MOESM1_ESM.xlsx-Supplementary_Table_1-Unnamed_15
Genes (65): LCK PRAG1 GPR15 CASP3 CDKN3 PDCD5 XBP1 TAAR5 ATP23 SSTR3 PLPP2 HSPB8 PPP3CA PDCD6IP MAP2K2 RNF181 DDIT3 UBE2U TP53 LPAR1 TNK2 MAPK8 MAPK1 SSTR5 PEBP1 MAPK14 INSRR PRKAG3 AKT1 EIF2S1 PHB1 MCU CCR4 IGF1R MYLK CASP9 RYR2 RGR DSTYK ATF6 RYR1 NT5C ERN1 CASP4 HACD2 CSF1 ITPR3 MKNK2 TNFRSF19 TAAR9 NFKB1 UQCRC1 HSPA5 CDK4 GPR153 G6PC2 ADGRG1 MARK4 CAMK2B CASP7 PI4KB USP10 CTDSP2 CFD PRKACG

Column: 12967_2024_5415_MOESM1_ESM.xlsx-Supplementary_Table_1-Unnamed_16
Genes (7): PFKFB3 RAC1 MET CSNK2A1 GIT1 MTOR ARF6

Column: 12967_2024_5415_MOESM1_ESM.xlsx-Supplementary_Table_1-Unnamed_17
Genes (9): NCKAP1 SLC3A2 WASF2 CYFIP1 RPN1 RAC1 BRK1 SLC7A11 ABI2

Column: 12967_2024_5415_MOESM1_ESM.xlsx-Supplementary_Table_1-Unnamed_18; 12967_2024_5415_MOESM1_ESM.xlsx-Supplementary_Table_1-Unnamed_19
Genes (1493): EYA4 AP1S1 FBH1 STXBP1 ADORA1 TNFRSF1B SRPX ATP7B FUCA1 SQSTM1 MYH9 SP100 ITGB1 CYCS BIRC2 SPTLC2 LAMC2 LPAR1 PRDX2 FGFR3 GNS SNX4 VPS26A CRADD KRT8 MAPK15 ATP10B GGA1 ENTPD1 BMP5 RFFL AGT XIAP DAPK2 MAPK9 PPT1 HDAC1 IFNAR1 EYA1 VTN USP10 CHMP4C TIRAP HSP90AA1 BAG6 GLS HMCN1 PPP3R1 XBP1 FYN ERO1A HMGA1 DOCK1 PDIA3 C9orf72 NT5E LAMP3 TLE5 ATG101 ATF6 ARSB RHOT2 ZSWIM2 ITPR1 GZMB CDKN2D MTM1 AKR1C3 SMG1 IFI27 GATA4 CAMK2B MMP11 GPR137 GAB2 RNF31 SIVA1 GNAI2 SORL1 ATP6V0D1 BMP6 MKNK2 RNF41 ABL1 CISD1 PPIA IFI27L1 TM2D1 POLDIP2 RASIP1 MTMR3 IL4R PELI3 KAT5 ZFYVE16 SERINC3 RAB39B PHF23 IL10RA ACER2 SIK1 KLHL3 FASN ABL2 PPARG NKX3-1 SH3BP4 QSOX1 PIK3R2 ACSL3 IL1RAP CEACAM3 RBL2 LRSAM1 MSH6 PLA2G15 ALOX12 ATP6V1H UCHL1 DEPDC5 RNF183 FOXP3 FEZ2 DAPK3 CALR SERPINE1 POLB MSH2 DYRK2 PRKN INHBB SSTR5 CX3CR1 IL17RA IL12A RAB3A RET PPP1R15A KRAS GSDMC TICAM1 BLOC1S1 LMO3 TRAF7 PCK2 ATP7A CP CHMP1A CTSD SNRNP70 ROCK1 CUL4A CD3E STING1 CCR7 AFP RAB34 TNF E2F1 MPO CDC42 MAP3K7 TNFRSF10A CDKN3 EEF2K TSG101 RB1CC1 SUMF1 CASP9 EPO BAK1 SDCBP SLC40A1 PRKACG CEACAM1 NGF EIF4G1 MSX1 AGER DEDD2 P4HB IRF1 PYCARD ELK1 EDA2R FGA TRIM32 MAP1LC3C GSTP1 CSF3 LAPTM4B NOC2L YBX3 SH3GLB1 AP3B1 NLRP2 SCFD1 HMGB2 TRIM34 RRAGD NGFR MTCL2 FASTK PRKCQ ARF6 TMEM106B ATF3 LEPR PHB1 DEDD RETREG3 SRC HRAS MAPK11 KDM3A ATP6V0E2 DHRSX ALOX5 FGF10 TCIRG1 NAT1 LYN IDS STAT5A SLC31A1 CTSB CCDC178 IFI16 MOAP1 EGF PLG CEBPB PRKCI NLRP7 AP1M2 TOMM7 MCL1 PLAT TRIM68 TLK2 HYAL2 UFM1 MTA1 SYNPO2 G6PC2 RRAGB MAEL ATP6V1B1 MNX1 SGPL1 TYROBP ALOX15 DDIAS NFE2L2 SUPT5H FTL BAD MRGPRX2 BAG1 PDCD4 PROM2 ATP6V1E1 CCN1 MAP1LC3B SFRP2 CHCHD10 MEGF11 MTOR NOD2 WASF2 KL RNF34 STK4 IQGAP1 GLB1 TP73 LAMP1 MAP6 PIP4P1 HTR2B ANKRD13C PIAS4 PHB2 HGF ERP29 NOS3 TMEM150A SIK2 UBE4B MTMR8 SGSH MADD SMAD4 RUFY4 CAPNS1 CUL5 ABHD4 STEAP3 ULK1 NRBP2 VPS4A DLAT GALC BMPR1B AIRE P2RX4 PGD CTSV ZKSCAN3 BST2 BRCA2 KLF12 MILR1 JAK3 CCN6 IFNA1 CASP10 ADGRG1 AGA PI4KB MAPK8 FASLG DNASE2 USP30 SMAD3 DDX3X CDK6 SREBF1 CLDN1 IL6R ADPRS BSG SHC1 UBQLN4 SPAG9 TRADD PTK2 OPA1 ABI2 GPR153 TIMP3 LRP1 ATP6V1E2 CD63 NLE1 TRIM65 FADD MYBBP1A TOPORS USP28 KIF1B LARP1 SFPQ USP21 TP53BP2 LAMTOR2 PBK TRIM13 EP300 CRIP1 HSPA8 SNAI1 ITPR3 ACSL1 CLEC16A ZMPSTE24 SNX32 IL7 STRADB NACC2 ZBTB7A AP4M1 ACSL4 BDNF ARMC10 FDFT1 ARHGEF7 BMP4 HIPK1 MSLN UBE2K HSPA5 OPTN RB1 ATP6V0A4 PLK1 ATG14 AKR1C2 ELL3 PCGF2 PRODH PDHB RPL11 SNAPIN TMBIM1 FOXF1 CPT1A LAMTOR4 IFI6 PIN1 PPIF MET BCL2L10 BIRC5 CUL3 HINT1 LY96 RACK1 MAPT UNC13D SH3RF1 SCN2A NFATC4 EIF2AK2 RNF152 GGCT PTK6 PHIP PTGS2 CD5 CA9 CLTCL1 PPP2CA PIK3CB GOLGA2 ABCC1 TMEM161A TMEM117 PIK3R3 HIP1 UBE2C VPS13C CUL2 RIPK3 SLC35F6 TRAF1 SEPTIN4 PEA15 AP3S1 PARK7 AIFM2 SLC39A14 CAAP1 KDR CASP6 PIK3C2A ORMDL3 MAPK14 NCK2 IL2 SENP1 CYBB PMAIP1 CAV1 ACSL6 CAPN1 AP3S2 IL1B FZD5 TMEM39B MID2 CDKN1A CYFIP1 CD38 MTDH PAK5 FZD9 MAPK3 MTCL1 POU4F2 FADS2 LCK AP3D1 ATP13A2 TMEM109 CREB3 E2F2 AIFM1 ATG13 PAFAH1B2 SMPD1 CXCR4 NOD1 MYD88 STXBP2 LAMTOR5 PRTN3 CLN3 CHEK2 RAC1 MAP2K1 BLK DNAJC10 SPTLC1 NEU1 ATG2A LGALS8 LGMN ACKR3 GCLM PSME3 PLA2G7 CTTN UBQLN2 GPX4 CBS PTEN DDRGK1 ASAH2 PRKCA SHISA5 ERN1 EYA2 RMC1 NTF3 CHMP4B FGR TRIM39 MAN2B1 EYA3 RAB3GAP2 CD8A BAG3 ACSF2 MGAT5 AR JAK1 IDUA BCLAF1 GFAP M6PR MAPK8IP2 NCKAP1 S100A4 CTSL CPTP SYVN1 MAP2K2 MMP1 TNFRSF10B SST SNX5 ATG5 ACACA LGALS1 MELK CTSO GSDME BOK ITGB3 AGTR2 MYLK HIP1R KXD1 TRIM14 AP3M1 LATS1 APAF1 EPHA2 IFNAR2 SEMA7A LAMP2 IL20RA SCRT2 CAMP BMF NTRK2 AP1S2 EGFR YWHAZ VDAC2 P2RX7 ZNF32 GLUD1 AKT1 TFDP1 FDX1 ENO1 AP1M1 PTPRC CASP1 HIPK2 TLE1 TWIST1 MAP3K5 PPM1F TF APPL1 RYR1 ATP6V1C2 ATP6V0A1 GABARAP LIPT2 PDK4 ADGRE2 FOXK1 RNF146 APOBEC3G TPP1 HNRNPK PLEKHM2 ACVR1B MFF CASP2 HACD2 WDR24 SELENOS USP47 OGG1 IGF1R GCLC BBC3 GRINA TP63 KAT8 PDGFRB GLA CCAR2 BRAF PRKD1 CCN2 CD151 NME5 GAA AIM2 NFKB1 SQLE AURKA UBQLN1 RAC2 CASP7 AKT2 KIF25 PSMD10 CTSZ DAP3 STAT6 ACO1 BRSK2 VPS35 MTCL3 ANGPTL4 S100A8 NLRC4 NOTCH1 NFS1 MFN2 ABHD2 DIAPH1 PRKCD WDR35 GPER1 INCA1 NAGPA NLRP1 RHEB CD70 DBH ACVR1 PDPK1 BIK BRK1 TRIM5 CD14 NTRK1 NOTCH3 TMEM39A CFD CLTA ERBB3 GAPDH TRIML1 STK11 PSAP SEC22B FYCO1 CD4 USP33 NAGLU NOG CDH2 MLST8 AP3M2 PRKAG3 ZNF385B TERT PRELID1 MTMR4 GPR15 CREB3L1 LTB4R2 RRAGA YWHAG SLC17A5 RPS3 IL6 TPD52L1 TCF7L2 PLSCR3 DAPL1 SAT1 PRKCB CASP3 RNF181 CTSE TEX264 CUL1 ATP6AP1 NQO1 BID ZNF304 FEM1B PTRH2 CD27 BRCA1 ANXA6 BDKRB2 PDCD10 BCAR1 EIF4G2 KIT FBXO7 PPP2R2A PTK2B SESN3 DIDO1 TICAM2 PPP3CA ITPRIP ATP6V0B STX4 FIS1 FAS MTF1 CHUK PDCD6IP IL13RA2 PRKAB1 WDFY3 HSPA1A UMOD AKT3 FAF1 TRPM7 CSF2 GGA2 SCG2 MTMR9 IFI27L2 MAZ PIK3CD FXN PHKG2 POU4F1 SP1 NDUFS3 ATG7 ADCY10 PTPMT1 TXNDC12 PPP1CA TAF9B EIF2S1 HSPB1 LGALS9 OTUB1 IL19 PPP2R2D SLC38A9 CXCL8 CCND1 RUBCN ITGA5 FEZ1 STAT2 WDR6 DIABLO BNIP3 TNFRSF1A SESN1 NOX3 PDK2 TBC1D14 NLRP6 PIP4K2C CTSG ITGB4 FN1 CTH CFLAR SGPP1 IRGM UVRAG LZTS1 PLAUR PIH1D1 PEBP1 PLPP2 ATF4 FOXO3 PIP4K2B ERN2 RPTOR SKP2 PRKAG2 CD8B CDCP1 MCOLN1 CXCR3 HTRA2 TUBB3 MTUS2 GBA1 HRK SIRT1 GUSB DDX5 PTGDR HTT HIC1 ATP6V1C1 IL1A GRHL2 PML ITGAM RPN1 CALCOCO2 EPHB6 LAMTOR3 MAPK8IP1 PRAG1 NUPR1 BACH1 PTGDS SLC39A8 KEAP1 CDK5R1 IGF2R TP53INP2 CDK5 WAC PIK3C3 TMC8 ATP6V1A TP53 PTGIS COL4A2 YAP1 FGF2 CTSW BCL2 MAP1LC3A IL13 PHLDA3 SGMS1 TBC1D25 LAMB3 CTSF TRIM38 ZNF205 ITGAV ATP6V1B2 MDM2 FIGNL1 HYAL1 SLC11A2 ZBP1 CYP1B1 TRIM31 TRIM6 ATP2A3 EZR CSNK2A2 ITGA6 SNAP23 S100A13 COA8 RPS7 CASP4 BCAP31 ZC3H12A RIPK2 ATP6V0E1 AP3B2 ENTPD4 GSK3A RRAGC NLRP3 FER ZDHHC3 TYK2 SCARB2 EMC2 GSDMB MAVS SMCR8 FANCD2 TREM2 ATP6V0A2 INHBA ATP6V0C FLCN HGSNAT ITGA2 CD24 CD68 KRT18 PDHA1 FTMT CHMP7 PPID PLA2G3 TSC1 AVP RBCK1 RETREG1 STUB1 TFEB BLOC1S2 SCOC WDR81 PERP PAWR CTSS CXCL1 ILK GPX1 IVNS1ABP FAIM JUN MARCHF7 MYO5A RNF5 TLR2 RRP8 CRYAB ACAA2 PIK3R1 AKR1C1 LTBR CDKN2A DSTYK AP4B1 UNC5B DELE1 CTNS TNFRSF10C VPS37A NDEL1 NR4A3 AMBRA1 CHMP2B PIP4K2A QARS1 CASP12 SCAF11 HSPA1B IFNGR1 PLCG1 DEPTOR LAMA3 PIKFYVE IRF9 FGG PPT2 STAT3 CEACAM6 YWHAH MNT MARK4 UBB ZNF385A URI1 LAT2 HUWE1 SPIB DAP LIPT1 MYH14 VPS26B RPS6KB1 CAMKK2 BCL10 TLN1 SPATA2 CTNND1 ZMYND11 SESN2 CLTC GM2A PTPN2 SLC1A5 AUP1 TP53INP1 AATF EXOC1 CISD2 NAGA PCBP1 PLEKHM1 ATP6V1G2 SELENOK SIRT3 PADI4 GIT1 CX3CL1 HYOU1 ATP5MC3 CDKN1B IKBKB ACP5 CDK11B RNF186 PPP2R5A EIF2AK3 PTHLH GSS EXOC7 RGR KDM1A SFRP1 LRRK2 UBE2U DCC PRKACA ERCC4 MLKL LIAS ATP23 MUC1 SREBF2 RAF1 GHITM NDUFA13 IL10 RELA ETV4 CCR4 TGFB1 LTF CSNK2A1 FAIM2 CD164 PARP1 PTPN11 SLC25A5 WASHC1 TNFRSF25 PDK1 GCC2 ITM2C FOXK2 RHOB GNPTAB AP4S1 PAK4 STAT1 PHLDA2 WWOX PPP3CC CASP5 DAXX GPSM1 STBD1 TMEM102 SORT1 TGFBR1 LPCAT3 NCK1 DRAM2 TRIM27 RHOT1 TPCN2 UFL1 DEF8 GDNF LAMTOR1 BCL2A1 CTSC PCBP2 ASAH1 BIRC3 KDM4A TRAF5 TSLIG3A GSKIP MCU AEN PRKDC ADRB2 PINK1 PLAU NRAS HMOX1 TRAF2 DPP4 MIA THBS1 TSC2 EEF1A1 ANGPTL2 DLST ATP5IF1 VDAC1 BCL2L2 ARF1 DRAM1 AP1B1 CEMIP ARRB2 CS PRKAB2 MMP9 GSDMA CTSH CHAC1 NONO CTSK VPS33B HMGCR ACP2 RHOG STYXL1 SHARPIN RTL10 UQCRC1 MMP13 ING2 DAPK1 NEDD4 IL33 PPP2R1A GNAI3 MRTFA NOX1 PSAPL1 MAPK1 TPT1 HEXB NPRL2 SLC3A2 TNK2 WIPI2 ZC3HC1 ANXA5 HEXA CSF1 CASP8AP2 BCL2L11 VAMP7 RHOA GSK3B CTSA IKBKG TAF9 TMEM150B LAPTM4A SNCA LPAR2 CD300A RAB3GAP1 HGS FES SOD2 EXOC4 LIPA GOT1 CD84 CPEB2 ATP6V1D PSEN1 YWHAE KLHL22 CYLD CD28 NCOA4 TPM1 MPV17L ARHGEF2 PLK2 SYTL4 ICAM1 TMEM14A ITGA8 ERCC6 BAX SLC2A1 CEACAM5 LACRT GPR137B SNX6 PFKFB3 DDIT3 HK2 SLC11A1 SNX16 GDF2 SOD1 CTDSP2 RAD9A NR4A2 SPHK2 GSDMD GGA3 CIDEB CASP8 STAT5B PAK3 CLN5 VPS33A TNFSF12 TNFSF10 PRF1 SIAH1 LAT SLC8A1 NPC1 HPS6 DLD HSP90B1 TNFRSF12A LGALS12 PRNP GFRAL LEP ZEB1 CAPN2 CPLX2 COL13A1 AP1G1 PRKAA1 BCL2L12 SVIP CARS1 PRKAG1 CLU PLAGL2 USP13 ATG2B CRH TIMP1 SIRT2 FGB SFN PJVK SAT2 ATP2A1 GATA2 ARSA GLS2 TGFB2 IL4 SPINK1 PRKAA2 GATA1 MT3 PRP4K VNN1 PGAM5 MEFV MLH1 ABCA2 TBK1 NOL3 BIRC6 TMBIM6 WDR41 NT5C IRF2 HIF1A SYK PLA2G4A ATM SSTR3 VDAC3 FBXW7 CDIP1 HRC USP36 TIMM50 GCSH G0S2 DCN BCL3 MAPK7 ABCB9 PLK3 EIF2AK4 HTRA1 RTKN2 PTPN1 SLC7A11 GNPTG KITLG ADRA1A PRDX4 FHIT IREB2 PIK3CA CHMP6 MUL1 TRIAP1 TMEM59 STK24 BCL2L1 FSTL1 GLUD2 MAGEA3 OLFM3 STK25 ELANE INSRR IFNB1 PTH CDH3 RANBP9 VEGFA BRMS1 VPS13D STAT4 RPS27L ZNF622 EEF1A2 PDCD6 ITGA3 MLLT11 NMT1 BORCS5 IL17A RUBCNL OSBPL7 YWHAQ HERPUD1 PAK2 CDH1 SKIL PARP2 RYR2 ITGA4 PF4 TFDP2 IFNGR2 SIRPA CHMP5 PDCD5 RIPK1 IL1R1 NHERF1 PRKRA SATB1 ARSG EZH2 SNAI2 DDX47 VAMP8 HSPB8 FOXO1 BAG5 RPL26 SHH PDGFB TPCN1 DNASE2B CHGA PPARD PAK1 HAVCR2 CXCL12 TLR4 PIK3CG MIF CLNK CSPG4 CHMP3 YWHAB PPP2R1B CHMP2A DEPP1 RALB TMEM150C BECN1 PLEKHF1 ACSL5 BCL2L15 NOX4 CLTB BNIP3L MFSD8 ATP6V0D2 STK3 IFNG UBA5 HERC1 TLR3 PTPN22 CTNNA1 LGALS3 LAPTM5 EXOC8 EDIL3 TFRC GLO1 KIF2C GALNS TFPT TRIM21 RAB8A RAB7A HAX1 TNFAIP3 NANOS3 ERBB2 RPL8 CDK4 MMP2 TRAP1 NPC2 MANBA FNIP2 PIDD1 TNFRSF19 MAP2K5 DAB2IP TAB3 CCK CTNNB1 FBXL2 CDC37 TRIB3 CDK11A FERRY3 BORCS6 ATP6V1G1 TRIM22 FAM162A FGFR1 ZEB2 DPF2 ING5 TIGAR DNM1L IL18 JAK2 PDX1 MT1G SIAH2 TSPO TAB2 TRIML2 BCL2L14 FTH1 DBT TRIM8 SNW1 HSBP1 SERPINA1 PTTG1IP CIB1 TAAR9 UACA INS NBN JMY MYC HMGB1 CD44 CHMP4A CD36 DDIT4 ELAPOR1 G6PD PPP1R13B PRKCZ UFC1 PIM2 TAAR5 DNAJA1 EPM2A GLI2 BTK COL2A1 ARL6IP5 ARL8B CBL CD74 IKBKE S100A9 NAPSA AP4E1 HDAC6 WNT4 IGF1 AP1S3
